Paper: PMC6662170
Source: Rummagene, which extracts columns of genes from supplementary tables. Genes are given as human symbols even where the study used another organism, and not in the table's order.

Column: cmar-11-6895.nxml--Gene
Caption: to explore the association between SNPs in NOTCH signaling and the prognosis of NSCLC (**Table 1**)  Information about selected SNPs in NOTCH signalingNOTCH3NOTCH4JAG1DLL1HES2HEY1HEY2
Genes (7): HEY2 HES2 NOTCH4 HEY1 NOTCH3 DLL1 JAG1
